Gene lists read by software from the paper's tables and supplementary files (Rummagene). Names were converted to human gene symbols, whatever the organism studied; row order is not kept.

Genes (981): ZFP3 M6PR GLRB IFRD1 SNRNP25 PLD6 SPSB1 DIS3 SNU13 DZIP1 LRRC39 RNF125 DBN1 VEGFB HSPH1 MYC EGLN3 TBP C16orf89 PTK7 TMPRSS3 SNX10 NDUFA8 LCE1E TLE3 STAP1 RRAGC PPP2R2B HSPB3 SLC40A1 FBXO6 RIOK3 IL13RA2 LYPD6 RIOK1 ADGRL1 FASTKD1 TENT5B PSMC2 THOC5 DNAH11 ANKMY2 ANKEF1 TIMM10 CPEB3 EHD3 TEAD2 ACSS2 HRH2 ING5 ANXA9 EPB41L4A ALG5 ORAI3 IRX6 GLYATL2 DNAH6 FRK HINT2 NT5DC2 DNAL1 SMPX SLC51B KBTBD6 G0S2 MSR1 UBE3C ATL3 GARRE1 MT1M DYNC1I1 ADCK1 MTUS1 SLC2A8 UGT2B7 KIF5C KLHL31 FN3K EEF1A2 PTPRB STAC2 KLHL4 PES1 ASAH1 TRPC3 PLEKHG2 SPATA13 AKAP6 ABR PDE8B EMC6 SERPINB9 VAT1 ACVR1B SCN1B CACNB3 ZNF8 MCOLN1 PDCD11 LYPD5 ELK3 COL4A3 ACYP2 HMOX1 MTMR10 CD70 TSPAN4 PIP5K1B OR51E1 ATP6V1D BDH1 NAP1L2 SLC27A2 PTPRE TUBG2 ESCO1 DPP4 FAM81A FLACC1 PPARGC1A CPSF6 WDSUB1 PITPNB SLC38A11 NDUFA1 NAT16 NAMPT BICDL1 LGALSL SPG21 SLC6A12 SKIL SYNCRIP ICAM1 SLN ICAM4 GRWD1 PIR TMEM176B HEATR5A ZNF114 BAIAP2 ENTREP1 LPL TNFRSF1B TYR GREB1 ZMYM2 LAGE3 SNCA NAP1L3 TMEM60 FAM167B CATSPERT SPR TOB1 APLN POR SCARB1 MCAM SLC28A3 SKAP2 TRIM63 TPPP EDNRB CILK1 PERM1 GADD45G NR3C2 PRKAR2B ISCA2 NMRK2 GABRG2 COX14 STAT4 SLC36A1 ABCA5 APBA1 TIGD2 MAP2 EPDR1 ZDHHC20 ABHD11 STAT6 TAX1BP1 MYBPH DMXL2 RRAGD GPD2 OGDH MAMDC2 PATL1 GCGR RASGRP1 MCF2L MED28 GABPA NUFIP1 TTLL12 OSBPL6 SPRING1 SIM1 MAPK4 ACBD3 NXF3 CFAP20DC WDR54 FAM124A HSDL1 AHNAK2 SNTG1 ANXA6 LHX8 PPP1R14C KCND2 IL6R LINS1 DEXI CXCL16 PSG8 RABL2B SCN2A VPS18 PLP1 GALNT13 WDFY2 TMEM164 SCGB1D2 ZNF208 ABHD13 HSPA12A PROSER1 REM1 RPRM STARD13 CFI HACD3 PPP1R1C FUNDC1 NAGK ANKFN1 EPHB4 SLC39A1 RGS10 RILP SLCO2B1 NOAZFP PRODH PYGO1 CNKSR2 GTF2F2 GNB4 RNF14 MYOZ2 WDR7 GSR IFT88 CFAP47 TAF1B HSD3B7 PPM1E AMPH PLAAT3 THTPA CDK15 STS TBL1X NNT NAXD AQP11 BCL2 FKBP4 SPATA25 HERC1 RARRES2 MCOLN3 C7orf25 CDA TGM5 LONRF2 ATCAY RAB27A RDH8 FHIT NME4 PLD1 FMNL3 ATP1B1 ITGAX RGN COX7B BRI3 TMEM161B SCP2 SNTA1 PRR3 TXNDC17 VPS13C CNBP CENPP VWA5B1 BMP5 GRB14 XK NINL ZBED4 TMEM126A HSD17B14 CDH1 BRK1 LRP5 GPALPP1 RPS6KA3 POF1B AGA TRIM16 PHF21A TCTA FCRL2 VIPR2 MRFAP1 GPNMB ZXDA SLC25A13 TP53I11 NEK6 FMO5 ACP5 ATP2A2 APOL2 GUCY1A1 GCSAML GRIK4 TDRD7 GPR85 CST3 FOLR1 GPCPD1 RETREG1 RBM24 OSBPL10 ADCY8 LAMP5 GJC1 PTPRS ATP1A3 SLC36A4 TSPAN10 CD22 AKR1C2 PTPN13 ENAM NLRX1 STYXL1 NDUFAF1 NETO2 GSDME RNF13 MAPRE2 MED11 ESR2 RTN4R VNN1 MAEL TSKU HSD11B2 HOXD8 TIMP4 PCLO FXYD3 MPC1 UQCRQ SLC25A44 PRKG2 MED13L SLC4A11 NRM LYPLA2 KAT6B SCML2 ENPP4 TBC1D1 MAOB TSPAN1 UBE2D4 ERICH1 EPGN KIF21A PA2G4 OR9A2 NQO2 EXPH5 DBI CD5L CST1 CDH7 AVPI1 KIF26A DEFB1 LAMTOR1 EBPL EML5 TMEM38B PTPRU KAZN OR51B2 USP32 GPR180 ADGRG1 TSC22D3 SLC30A2 NXPH1 KLHDC1 CIART RMC1 CMTM8 CTNS ANKRD6 CHAMP1 DYRK3 FXYD1 COQ10A CD36 CNOT9 TMEM138 SINHCAF CELF6 PIK3AP1 DSG3 CYP2U1 HSPB7 DHRS7B SLC25A40 AGPAT3 TOR3A LIX1L CCDC93 ZC3H13 LSS GSTP1 DENND2D DAAM1 EHBP1 PIK3R3 RAB3A RALGDS BLVRB HTN1 GFUS SLC9A2 NPC1 PPFIBP2 CTSF SPATS2 MOAP1 SCPEP1 IGFN1 AGPAT4 L3HYPDH PEX5L CHRM4 PSMB8 NOL4L ZFAND5 LACTB2 AFF2 RBMS2 ATG4A MYADM GPR146 ASB11 PGR RBM26 ACADL ARHGEF35 FAM53B KCNAB2 LOXL4 MRPS33 SOFU1 LDAH PLAG1 APOO EPG5 TRAK2 TCN2 LONP1 RIMKLA DENND5A ADAMTSL5 DIAPH2 TUBB2A GNPDA1 AFG3L2 VHL RASGRP3 RBFOX2 RAB38 GRN USP9X LRP1 KEL SLC20A1 SLC61A1 TAGAP DTWD2 POLR1E SPATA12 CCDC102B RERG ZKSCAN8 TP53INP2 TMA16 USP54 HTATIP2 IGF2R SLC23A2 GSTT1 PNPLA8 ZC4H2 ZNF106 ABCG2 STK33 JAM3 FYN MYOM1 POLH ST6GALNAC2 LIPC C1orf56 TPD52L2 SPIRE1 DHDDS CPNE5 RAB3IL1 HTN3 FCRL1 GFRA1 PXYLP1 PEPD GALNT18 PLA2G7 SON EPHA5 USP2 MAP4K4 SLC15A4 AGT ZNF473 CLN6 ZMYM5 PIBF1 ATP6V1F ZC3HAV1L LYRM4 RP2 KCNMB2 GATAD1 SPNS1 HOGA1 SDHAF3 PRKAG2 C12orf75 MRPL28 GALE IPO5 LANCL3 TPM2 FAHD1 CTSS IFNGR2 CEND1 ZNF57 NOSTRIN OXCT1 NUDT14 FOXRED2 RGS7 RRP1B RAB17 HPGD ZNF438 KCNH5 GRID2 TULP3 SLC6A15 WDR13 NAP1L5 RASGEF1B KCNF1 CETP CLIP4 HNRNPUL1 DLL3 CLN8 SLC6A8 RHPN2 VWCE LCP1 PGCKA1 RHCG BANK1 RPL6 TUBGCP3 WFDC1 PTGES FICD ITPK1 FABP3 GON7 C10orf90 SLC16A2 CKAP4 PMEL SMCO4 EEF2K PPP4R3C APOL1 DGKE TMEM176A MKNK2 USE1 FAM174B TRPC7 ZFYVE26 GLB1L3 EXOSC5 ZNF804A ADPRH GM2A MCF2L2 ITGB1BP1 GIPC1 ARAF SH3TC1 ADGRF5 VAV3 XKR8 PAFAH1B3 GABARAPL2 LGI3 RUNDC3B GNA13 SYT17 SERINC5 RADX SETD5 DLD TRAPPC8 IPO13 GTPBP1 RAB9A NMU DNASE1L3 CYB561A3 TBC1D14 SIAE PIP4P1 FAM167A NLRP11 ATF4 PDIA6 POGLUT2 PRLR HIBADH TRIB1 TET1 PCID2 FAM174A AGFG2 SLCO4C1 RBM38 AIFM1 CPXM2 RAB42 GRAMD1B PDE5A MED4 LRRC7 EMP2 SORT1 NR1D1 CLCNKA PLEKHB2 TACC2 CTSA SPG11 PER3 CKMT2 SLC41A2 DUSP7 JMY CDC16 VPS11 HDHD5 FHL3 SIGMAR1 SV2B INTS6 WBP2 RORC PCSK1N MAP3K2 CACNA1E KLHDC3 YEATS2 MANEA DLG4 ARFGEF2 WASHC3 SNAP25 SAT2 WDR19 CALML4 ZNF146 HSPB8 TXNL4A GLA CH25H COX7A2 PBX2 CPEB1 SMPDL3B PRPF38A MT1G ZNF512 CST2 LUZP2 GABBR1 FAM133A AGO4 OSBP2 DUSP3 NOTCH1 MCCC1 ANGPTL2 TENT5C VAMP8 PMPCB MGST2 SLC9D1 SCIN TRIM37 C11orf71 UXT NEU1 SOD2 RYK DFFA C19orf12 ST3GAL4 RENBP ABCB4 PRKAA2 TLR7 ATP5MC3 CDH12 KIF21B HCCS ABCG1 H3-3B THAP10 TMEM192 HOMER1 EPS15L1 SRSF6 INHBE PBX1 GTSF1 SLC4A10 EEIG1 SLC37A1 PGM2L1 PDHA1 DPP6 KCTD10 REL COPRS HLF RNLS NIP7 ALPK3 ANXA3 PLCG2 FCRLA GRIA4 SEC16B RNF128 RALGAPA2 DNASE1L1 DOK5 SNCB GUCY1A2 NRCAM AP5M1 CNKSR3 RHBDD1 COA3 CFAP61 LNX2 EVI5 COQ9 MRPL34 OBI1 DAGLA KPNA3 MAPK12 COPS7B PSG9 ARRDC1 SULT1C2 TNFRSF9 NUP42 MFSD6 NOCT KCND3 NLRC5 TLL1 CAVIN2 LRMDA ATP2A3 IGF2BP2 SNX13 CNTN5 MAT1A SOAT1 SORL1 SH3BGR SLC19A2 TTC39A CAST PCNX4 CHKA MTNR1B DDIT4L USPL1 RASD2 MRPL41 LPIN2 MAPDA BHLHE41 FBXW10B RIT1 TMEM130 PTPRO FBXL3 TCF7L2 ACAT1 MIPOL1 FITM2 ACOT4 NDUFA2 ATP6V1B2 SMTNL2 STK25 BEST1 IFI30 CASP4 GART PSPC1 PELI1 PSAP IP6K3 DPY19L3 PHYHIP XPO4 SLC38A6 CDS2 TMEM106B CACNA1B CIAO2A SLC8B1 H4C5 C2 ARGLU1 MAT2A SUPT20H RAET1E COX7B2 CNTFR CYP1A1 SEPHS2 LRRC1 KLHL23 COX5A PFKFB2 STAP2 PAQR5 CLCN4 TIAM1 SLC9A9 TRPM7 ABCB1 XKR3 FSTL5 BRF1 CAB39 IL1A AP1S2 PAPOLG GYPC STIP1 AKAP19 RNFT2 GNPTAB PGAM2 PPEF1 MGMT GCNT3 RASGRF1 TCN1 PSMG1 CYP17A1 CYP4F11 CLUL1 STX7 FBP1 GNG11 WEE1 OSBPL1A PKD1L2 DGKA VPS41 KLHL21 VAMP1 KDR ENPP5 WNT5A OLFML2A L3MBTL4 FABP6 MOCOS ADGRL4 KPTN TMEM266 TFDP1 NAPA EBP POLR1D AGTR1 ME3 SUV39H1 NDRG4 WDFY1 DIS3L2 IDH3A ACOT11 CCSER1 PACS1 ABHD2 PDS5B RAB32 CPVL EGR1 TMTC4 DOK3 UPP1 PPM1K PSMD5 ARHGAP32 CTSK ADCY3 MBP VPS36 PLA2G4C TM6SF1 PRUNE2 HIF1A EEF1A1 GPHN FZD2 HNF4G ADSS1 PTPN3 SUCNR1 SEMA4C SLC25A4 SLC7A7 RPP25 TMC5 LATS2
Column: peerj-08-9394-s004.xlsx-ASPS-1_vs_NCI_Sarcoma_Panel-Unnamed_6; peerj-08-9394-s002.xlsx-two_conditions_table-Gene_Symbol
Caption: **Data S3**  Raw data from all experiments conducted in this report, extending to concatenation of all data into a single spreadsheet to allow any one gene to be investigated across all analyses  Click here for additional data file

Genes (233): COX7A2 TM9SF2 RPL36AL RPN2 H2AC20 LUM WDR74 S100A11 ATP6V1G1 FN1 PTGDS LDHB BABAM2 UBB GRN HEXA DBI CTSB CTSF PCBD1 RNASEK RPL27 DDX5 IFI30 IGFBP1 NDUFB1 THY1 APP C1QB HHATL PSAP ITM2B UBL5 IQGAP1 RSL1D1 SPP1 LAMP2 NME1-NME2 PFN1 OS9 UQCRC2 B2M CTSD EPS8 PKM LTAP1 PRL CCND1 PRKAG2 ZNF91 C1QA ATP5F1A COX7B GPX4 SPARC RAB7A IVNS1ABP MYL9 COX6B1 RPL26 NTSR2 GNS PRKAR1A TMBIM6 CD63 CNN3 SELENOP RPL36 COX8A FNIP2 KLHL41 ARMCX2 ACTB PFKFB2 NPB RPS5 ATP6V0E1 FTH1 SERINC1 ACP5 RPS4X OAZ1 RPL18 SERPINF1 CSDE1 RPL19 NPC2 DEPP1 NMRK2 ANGPTL2 HSP90B1 ALDH4A1 CLU PRUNE2 RPL4 RGS5 VAT1 SAT1 HLA-DRA RPS6 RRAGD BIRC7 GABARAPL2 HSP90AB1 OLFML2A CD59 ADGRG1 RPS19 ALDOA LOXL4 HLA-B HLA-A COL3A1 TRAM1 GPX3 CNBP ATP5MK IGF2R PMP22 SNX3 CPVL SV2B PPIB LAPTM4A TMSB10 ACTG1 CFAP61 EIF4G2 SULT1C2 CTSL P4HB S100A6 ATP5PD DES SPRING1 ASAH1 CST1 GHITM BSG UPP1 NDUFS5 TIMP2 PRDX5 APOE NAPA CYP17A1 NDUFA1 NME2 HLA-E ATP6V1D HLA-C LGALS3BP STOM RHOA DDIT3 MDK ATP5ME COX6A1 RPL35 C1R SLC25A3 RPS12 OST4 UBC COX7C MYL12B CST2 CLTC RPS11 ITGB1 RNASE1 A2M SLC20A1 SEPTIN3 IFI6 ANXA5 G0S2 CD74 MAGED2 GABARAP RPL5 CTSK COL4A1 GPNMB RAB32 EID1 ETFA TPT1 PEBP1 VIM HECTD1 CALR COX5B TRIM63 AS3MT HSP90AA1 TXN CANX HIF1A TIMP1 ENO1 INHBE HSPA8 SCD HLA-G NDUFA12 EEF2 RPLP0 FTL CD68 RPL11 CST3 AHNAK2 CAST PARM1 RPL8 APOC1 ATP5F1B CRYAB PFDN5 ABHD2 STS CALU LYPD5 CAPG MYL12A MYL6 COX4I1 SPARCL1 PLA2G7 IGFBP7 GAPDH ZNF106
Column: peerj-08-9394-s004.xlsx-GSE54729_RNA-Seq_ASPS_vs_SM-Unnamed_5

Genes (210): PFN1 COX4I1 KLHL41 BSG SPRING1 ATP5F1A OST4 PTGDS NDUFA12 HSP90AB1 IFI6 CTSF RPS19 MT-ND2 RPLP0 PEBP1 SEPTIN3 PRL PFDN5 ASAH1 ADGRG1 COX8A PRUNE2 SPARC MYL12B HEXA GABARAPL2 TMSB10 STOM CTSK CCND1 PCBD1 ITM2B HSP90AA1 MYL9 CFAP61 C1QA CST1 ATP5ME PMP22 BIRC7 G0S2 HECTD1 DDIT3 AS3MT ATP5F1B ALDH4A1 ZNF106 HSPA8 NDUFB1 RPS6 MT-CO1 SLC25A3 UBB VAT1 ACTB COX5B SV2B IQGAP1 TRAM1 S100A6 NMRK2 SPP1 TRIM63 RPL19 CD63 LGALS3BP HIF1A DEPP1 ABHD2 NTSR2 NME1-NME2 CNN3 LDHB THY1 SERPINF1 PLA2G7 LAMP2 ATP5PD GPNMB ITGB1 LOXL4 FNIP2 ATP6V0E1 GHITM LUM RPL5 GNS RGS5 AHNAK2 TIMP1 CD59 NDUFS5 CALU LYPD5 IGFBP1 SAT1 MYL12A GAPDH RPL36AL MT-CO2 RPL11 RHOA MT-ATP8 RPS12 RPS11 GABARAP COX6A1 CD68 RNASEK PRDX5 CLTC CST3 ACTG1 ANGPTL2 PPIB IGFBP7 TIMP2 RPL26 IVNS1ABP GRN A2M APOC1 EPS8 OAZ1 CANX EEF2 APOE RRAGD TXN MT-CO3 RPL35 MAGED2 PRKAR1A RPN2 S100A11 ANXA5 MDK RPS5 CNBP PRKAG2 RSL1D1 CD74 GPX4 NME2 UPP1 PSAP IGF2R P4HB MT-ATP6 RPL4 H2AC20 SPARCL1 EID1 SULT1C2 VIM NDUFA1 RPL18 CAST EIF4G2 CRYAB NPB HHATL MT-CYB CSDE1 FTL CTSB FTH1 SELENOP COX7A2 COX6B1 RPL36 TM9SF2 COX7B SNX3 CALR SLC20A1 RPL27 UQCRC2 DES CST2 C1R OLFML2A SERINC1 PFKFB2 TMBIM6 ETFA FN1 CTSD NAPA UBL5 INHBE CYP17A1 MYL6 SCD C1QB GPX3 COL4A1 APP ZNF91 WDR74 UBC PARM1 LAPTM4A LTAP1 ATP6V1G1 CTSL ENO1 ATP6V1D B2M
Column: peerj-08-9394-s004.xlsx-GSE54729_RNA-Seq_ASPS_vs_SM-Unnamed_6

Genes (2255): SLC7A1 LY6K OR6S1 KISS1R SLC52A1 ADAMTSL4 CD274 DSC2 SLITRK2 OR10J1 ICAM4 IL17RC GPR160 GLP2R DLG2 ALCAM FNDC9 SLC2A1 GPR19 GJA3 MFSD2A MRGPRX1 CD300C GABRR1 TNFRSF13B OR10A6 GPR15 SLC37A2 SLC34A2 CALY LRRC4C OR10X1 OR5M11 OR51B2 ANO5 WDR90 EDAR CHRNA6 CLDN18 OR11H6 MCHR1 UNKL LYVE1 ABCC4 ADAM9 PLXNA3 CD300LG SORCS3 SSTR1 OR4S2 SLC41A3 CASR STAB1 PCDHB11 SEMA6B RHCG SLC22A9 PLAUR PTGFR TM4SF1 PCDHB10 OR5AP2 IL2RB TSPAN5 PRR13 KIAA1549L GRIA1 SCN2A TSPAN4 MAG ERMAP SEMA4F SEMA4G ACKR3 UTS2R GPRC5B GPC2 AJAP1 HLA-E IL22RA1 GRIK5 TREH EPCIP TNFRSF4 OPRL1 NOTCH3 FOLR1 CATSPERG TLR4 SLC15A3 OR6C1 SLC22A6 TRPV4 CSMD2 RAET1G HIP1 KCNS1 GJC2 OR2S2 MST1R EDA2R SLC17A1 ADAM21 SLC22A17 NECTIN4 TCTN2 SLC39A2 OR1I1 TCTN3 OR2M5 PCDHB7 ZXDC TP53I13 SLC22A4 ITGB2 PCDHB12 CNTNAP4 FZD8 NPR1 SORCS1 OR10T2 OR4D6 RNF213 ADAM17 OR6C76 SLC46A2 LRRC52 SLC39A12 CD19 TSPAN1 PRLHR GLIS3 NT5E NLGN4Y CCR2 GRIN2C SERINC3 TSPAN6 PLXNA4 CD52 TMEM95 TMEM116 TAS1R1 FCGR2A CD300E KIRREL1 HEPH SLC6A12 GABRA2 SSTR2 CD74 TTYH3 BCAM ALPI FAM171B CDON CALHM2 PGAP6 OXER1 PCDH12 EPHA1 IL1RAPL1 TMX4 CD163L1 MUC15 PILRA PCLAF SLC5A4 RGMA OR51L1 SLC20A2 ADAMTSL1 SMAD2 TMPRSS5 STS CHRM1 XPNPEP2 TBC1D16 CSPG4 CLEC4G SLC36A1 OR52N5 SLC49A4 ADCY7 LYPD2 OR5M9 OR5T2 SLC2A2 IL13RA2 ABCA8 OR6B3 TLR6 VANGL1 SLC39A14 LPAR3 SLC8B1 SIGIRR SEZ6 CEACAM5 ATP1B1 CRHR1 SIRPG SLC22A12 P2RY2 CEACAM8 NOTCH1 ADCY3 TNFRSF18 CD84 PTPRG FAT4 SLC5A1 MAFK HTR1A FCRL1 OR1Q1 CLDN19 EMP3 GPR35 OR4N2 PAM GFOD1 GPRC5D OR5AN1 ALPG SLC6A6 EFNA1 RTN4RL2 LRIG2 OR5AS1 IMPG2 CLCNKB OR7G1 OR1L6 ADRA2B RAET1E LTO1 SLC8A3 CD1C EFNA2 SLC7A14 CD82 ITGB1 SLC26A4 OPN1SW ITGAM ART3 SLC17A7 SLC9A2 OR1N2 OR2H2 GPR141 ITLN1 GPR171 OR12D3 GABPB1 HSD11B2 UMODL1 SLC45A2 EFNA3 TECTA LAMP2 TYR SLC16A4 GPR27 OR8J3 PIEZO1 TSPAN9 SCIN OR5K1 CXCL16 GDPD2 DCHS1 AQP8 SIDT2 PRRT3 PRPH2 OR2H1 OR4K1 LAYN NLGN2 GPR39 OR12D2 ENPP4 GPR17 OR52A1 OR52E6 HCAR3 CLDN2 TM9SF3 ZRANB1 PROKR2 P2RY1 OR52N2 HHLA2 MUC1 NKAIN3 IL13RA1 ICOS CDH15 DNAH10 PARM1 ENTREP3 PHLDB3 MFSD8 SGCE CD28 CLEC17A LYNX1 LMBRD1 PTGDR GLRA1 GFRA3 OR1E2 CLEC5A HRH3 CORIN SIGLEC12 BACE1 MUSK PTCRA PMEL PTPRH SLC2A9 MFAP3 VSTM1 PTPRB ACVR1 OR2D2 PCDH18 SORL1 SEMA5A SCN3A SLC60A1 SEMA6A GABBR1 SLC43A1 MC1R LMBR1L LRRTM4 MCM9 PCDH11Y CHRNB3 CSF3R OR7A10 SIDT1 IL1RAP ULBP3 ENTPD3 VNN2 OR52N1 RGR TMEM171 SCARB1 SLC44A4 SCTR OR2M4 NRXN1 FCGR2B SLC6A8 EPHA3 SERINC1 ITGA5 UPK3B GPRC5A PTPRM OR8H3 BCAN SLC43A2 P2RX6 CACNA1I OSTM1 CNTN6 ITGAL ABCC12 HEPACAM MPZ ITGB3 DPEP3 OR5AU1 SLC12A9 ITFG1 KCNMB1 PCDH11X OR51B4 PLXNA1 SCN11A SV2A TSPAN11 CADM1 TMEM108 MFSD12 IL10RB IGF2R ADCY9 GPR137B SLC9D1 CYSLTR1 CSF2RB LGR5 SLC4A10 VIPR2 P2RY14 OR1C1 CCDC93 VSIG10 SCN1B MUC17 SIGLEC10 DSG4 OR10G8 KIAA0319 BTN1A1 P2RY10 CHRNA1 LRTM1 PTH2R ERVV-1 OR4X1 OR56A4 ITGB4 ST8SIA2 ACP2 CSF1 SLC30A1 GPR153 ZNF384 TRMT44 P2RY12 PCNX2 OR5AC2 SLC18A3 TACSTD2 CPM ARHGAP27 PCDH15 VASN SLC1A4 SLC8A1 OR51Q1 GPA33 TMEM145 ATP1B4 ABCG5 DNAH6 FLRT3 CCRL2 OSBPL2 SLC7A9 OR2C1 CALHM5 LMBR1 SLC39A6 FAM187B ATP13A3 SYP ADRA2A SLC17A9 CCNL2 OR5P2 EPHB3 OR6N2 CNTN4 LRRN3 GP5 BTN3A3 GPNMB HRH1 GUCY2C BMPR1A DRD4 BSG CACHD1 RXFP3 RHBDL2 EDNRA NRP2 CYBB CNTN1 DUOXA1 SLC4A4 OR1N1 OPRK1 OR52H1 CSF1R GABRA4 EVC2 IL31RA GPR101 TNFRSF10A BTN2A1 OR9A4 RPS6KA5 OR52E5 ERVW-1 OR1A1 GRM8 ATP1A3 P2RX4 HTR1D CD226 TSPAN33 MRC2 ABCB4 NETO1 SIT1 TMEM9 ANTXR1 SLCO1B3 TNFSF13B CDCP1 OR52N4 FOLH1 RGMB OR2F1 OR9Q2 NLGN1 SSPN CACNG6 MEGF10 NETO2 NGFR TAAR5 HTR3D ALPL SLC2A4 KIRREL2 EFNA4 TAS2R4 EGFR SLC44A1 MC5R KLRB1 OR7A17 EFNB1 SSTR3 STX1B SIGLEC11 NAGPA TGFBR1 CCR10 MRGPRF GJB1 FGFR2 OR2AG1 TLR9 ABCA12 OR52L1 SLAMF1 GPR32 TCP10L KIF5A MCHR2 NCAM2 ATF7 UNC93A CHRM3 OR2G2 SCARB2 SCNN1D RRH CDH10 FLT3LG FLVCR1 LRRTM3 CLEC4M GPC4 CHRNE SLC9A3 HTR6 USH2A SLC7A3 MDGA1 MEGF9 ABCC1 SLC5A2 TNFRSF1A SLC5A6 TM4SF5 FCRL6 CD68 PTTG1IP PTPRS SLC22A14 LYPD6B LAMP5 C5AR1 CD38 ING5 ITGA9 CALCRL LY6D GPR65 OSMR NAALADL1 ADAM11 SLC36A3 TSPAN17 TMEM132A SLC26A3 IRAG1 CCR6 BOD1L1 CD48 TSPAN18 HFE FCER1A GJC3 OR13C2 GPR142 NRP1 CA14 ADRB2 OR2B3 ADAM30 MME GPR107 MFSD1 ICAM1 HLA-DOB DYNAP CACNG2 GFRA1 SLITRK5 IFNGR2 ACKR1 MAS1L ECE1 OR4D5 P4HA2 PRLR PSEN1 CLCA2 KIRREL3 PMEPA1 GPR37L1 LAMP3 OR7G3 LRP6 MC4R PLD5 SSR1 SDK1 SLC29A3 MAS1 ABCG2 GRIN2D PCDHB9 GALR1 PTAFR CLDN20 INSRR OR51E1 ROS1 SLC6A2 C5AR2 ZPLD1 CLEC1A SLC46A1 BACE2 CLDN4 VKORC1L1 DIP2B EMP2 ZNF75A OR4C16 SUSD2 RYK TNFRSF19 IL21R SLC39A8 ASTN2 VSTM4 STAB2 GNA11 TSPAN15 OR1G1 NIPAL1 TRPV5 GHSR FFAR2 ZDHHC5 GPR173 CDHR1 IGDCC4 RXFP1 NEO1 PTCHD4 SLC25A37 SLAMF7 OR6C3 TM9SF4 SLC28A3 ZP4 OR52B4 HLA-DPA1 GPR174 CRB2 TAAR2 GLRA2 CNTFR UGT8 SLC11A1 CNNM4 NTSR2 TNFSF8 GABRP CD8B CD93 CD44 ERBB3 KCNK18 AGTR1 ICAM3 FURIN OR4D11 OR5D14 CD40LG IL17RE SIRPA RNF167 IL12RB1 HTR3C OR51A7 IL1RAPL2 FZD5 KLF13 PRIMA1 ATP13A2 FAM171A2 NECTIN1 CHRNG TMEM255B CNNM3 CEACAM6 SLC38A1 HLA-DOA ATP1B3 OR51M1 CNTNAP5 UNC93B1 TXNDC15 FAT1 TAAR1 OR6A2 PIEZO2 CD83 OR4K13 APCDD1 SPN ABCC5 IL11RA CD1B IGFLR1 SLC26A2 UNC5D PTGER2 CPLX2 OR5P3 OR56B4 ADAM32 SEMA5B CA4 DPEP1 ADCY2 PLXNB1 OR1L1 PTGFRN ESYT3 CLDN10 APLP2 OR51S1 ADAM12 SV2B GPR63 CLTRN THBD IL23R PCDH1 SLC12A1 GRIA2 HTR2B NTRK1 BEST4 BRS3 TMEM219 KDR LINGO1 OR4D10 EPCAM ZFP36L1 LRRFIP1 CD37 MEGF11 GRIN2B CNTNAP1 ITGB5 CDH16 PKD1L2 GPR50 PTGDR2 DCC SLC9A7 NPFFR2 ZACN CDH9 LTBR GRIN2A MYOF TAS2R10 GPRC6A GRIK3 SLC19A2 SLC38A2 UNC5C SORT1 OR5AK2 AXIN2 OR8A1 GPR6 SLC35A5 AQP4 CD163 TREM1 PLXNA2 OR4N5 CCKAR ANO2 SLC3A1 CCR4 SGCD TMPRSS11B WNK1 TNFRSF10C ATRAID ADAM33 OR8D2 IL20RA KLRC1 CXCR3 ROR1 SLITRK1 QRFPR MPZL1 ASIC5 OR51V1 ITGA3 OR52M1 IGF1R CD4 SCNN1G FFAR1 SLCO1C1 LILRB2 SIGLEC1 FZD10 CFAP65 SERINC5 SLCO1A2 ADRA1A GFRA2 PTH1R PKDREJ HTR3E PKD1L1 OR2M3 CADM3 SMOX DCBLD1 SLC36A4 CLIC5 MC2R SLC49A3 SLC2A8 SPPL2B DSCAM GRIK1 OR52I2 ZFYVE27 PTPRF SLCO5A1 QSOX1 LAG3 GRID2 OR6B1 F2RL1 GAS1 CLEC14A TAS2R38 TNFRSF9 TRHDE SLAMF9 OR10A5 POPDC1 OPRD1 LRP3 GPR180 BTNL9 OR52B6 SEMA6C CLSTN1 TMEM182 PLXNC1 ANKH GPR161 CD9 OR10R2 OR4C6 POLD3 GABBR2 IGSF8 DSC3 OR10K1 FSIP2 FZD9 SLC16A5 GRM1 ADRA2C CMKLR2 OR2W1 ZNF385C OR5AR1 ITGB7 OR10K2 NPC1L1 TM4SF18 CATSPERD IFNAR2 CD40 HBEGF SPPL2A NLGN3 OR5D13 LDLR NPY2R OR4E2 FCRL2 LRRTM2 CHPT1 EPHA7 MLNR SLC29A2 FLT4 ATP6V0A2 ICOSLG OR2T12 OR13C5 CACNG4 SLC13A3 NOL4L P2RX2 LYPD4 LRIG3 STT3B CACNG5 TREML2 CLMP SIGLEC15 PDCD1LG2 TMEM132D LRRN4 MYADM TMEM178A GJB7 TRERF1 OR14K1 LRRN1 TRPV2 SLC26A6 RAB3IP TFPI ICAM5 GPR151 PCLO OR4C12 SLC6A15 TLR7 TRAT1 PCDHB13 LRP12 SYNPR PGAP1 ADAM20 CHRM4 OR9A2 OR6Y1 KIT BAMBI KCNG4 SLC2A12 NUP210 OR1M1 TRA2A SLC10A1 DBF4B ABCG4 S1PR1 JAM2 ADORA1 LYRM4 EREG MC3R NIPAL3 YIF1B FASLG NPHS1 TSHR EPHA6 RPRM DRD2 CLDN16 ATP2B3 NPBWR1 C3AR1 CLDN11 VN1R3 MSLN OR2J3 NTNG2 GHRHR SLC5A8 SLC15A4 CD70 JAML GJB2 TLR5 OR9I1 GPM6B SLC5A10 FCGR1A CFAP46 OR4X2 CXCR2 RTN4R TLR3 TOR1AIP2 ALK DLL1 OR56A3 GPR162 GABRA1 VSIR ABCA7 LDLRAD4 OR8K5 OR10G9 CD3D ENG OLR1 OR6C2 ADORA2B DSG1 PTPRO NRG2 NCR2 FCAR SSTR5 OPALIN ABCB1 FPR3 PRSS8 OR6K3 SLITRK4 SLC3A2 HTR1F CCDC150 LYPD5 LRRK1 PRR14L CLDN7 GSG1 PTGER1 ABCB9 MMP16 LGR6 GPR146 GRIA3 DRD5 OR1J1 FCGR3A FZD1 MUCL3 OR13C9 EPHA4 CD300A AQP5 GLRA3 SIRPB1 TACR1 OR5W2 NTNG1 NRN1L SUSD1 ANKS6 FNDC4 GRIN1 HTR1E TEX101 MFSD11 ADGRF1 SLC37A1 RNF13 OR8B12 OR52E8 CD14 SLC12A2 OR51I1 ABHD2 OR8I2 ADGRL1 OR5M3 DSC1 TEAD1 CDH13 GPER1 DRD3 OR9K2 CD53 FRAS1 SLC36A2 MCOLN1 SLC38A12 TSPAN3 GABRB2 LILRB5 OR6K6 FAS SLC39A9 OR13J1 GPR3 CNR2 CD164L2 NMUR1 GALNT3 ABCC11 CADM2 SLC22A8 GALR2 RECK SLC10A6 DPP4 MS4A1 SLC2A11 CFAP47 FLRT1 SLC13A2 LILRB1 CSMD1 DAGLA IGSF9 SLC40A1 GPR85 EMB CRHR2 TSPAN14 HNRNPU GJB5 MECOM PTK7 CDH8 EPHA2 OR7C1 LRP1 OR2M2 TM4SF20 IL1R2 OR4P4 CD151 DSCAML1 C14orf132 SLC2A3 HTR5A OR4K17 OR3A1 PSEN2 ALG13 TMEM67 CSPG5 TAAR6 ESS2 GCGR TAS2R3 SLC6A14 OR2D3 PSD3 LILRA4 CCKBR SLC1A1 SLC17A5 ELAPOR1 OR52E2 RBFOX1 P2RX1 ADCY6 TNFRSF17 ANO7 CDH1 TOM1L1 ZC3HAV1L FKRP RBM28 SPNS3 ACVR2B GPM6A FPR2 AMHR2 CD96 ZNF678 TMEM255A NTRK3 PCDHB6 OR1S1 GRIA4 NALCN C19orf18 FCRL3 FFAR4 PLXDC2 FZD3 SLC39A4 LYSMD3 LY6H ASGR2 PIGO ARHGEF10 CR2 FZD2 GYPC SLC1A2 CD200R1L ULBP1 ACVR2A HAVCR2 OR51G2 NFASC SLC17A8 ZDHHC3 CD6 RFT1 AVPR1A VN1R2 ATRN SLC22A11 PCDHB14 SLC29A4 LRIT1 EFNB2 TMEM184A IL15RA ITGA4 ASGR1 MANSC1 OR51I2 NCR1 ELAPOR2 ANO3 KITLG LMAN2L CD248 OPN5 OR13C8 ENPP1 EFNA5 SLC26A8 OR2G3 TAS1R2 AQP1 OXTR ITGB6 LRP8 ACP4 EPHB1 CDH24 CLDN3 LSM14B AXL SLC12A7 GPR143 DDR2 CHRNA5 FANCI CHRM2 TAS2R39 PHEX OR8D4 CDH11 CD86 SLC31A1 SLC52A3 CD1A SLC37A4 AOC3 TGFBR3 LPAR5 LYPD1 TMEM123 TAS2R16 SLC22A5 OR8B8 GPC3 OR8K3 TMPRSS11E FGFR4 GPR150 SLC6A19 OR13A1 ITGA2 ADRB1 LNPEP TMPRSS13 ENPP6 OR2AT4 SIGLEC7 GLP1R GRM7 GPR55 SLC19A1 SH3PXD2A SLC39A5 MRGPRX2 CDH3 PRSS41 DLL4 MERTK ANPEP GRM4 AMIGO1 CHRNB2 CLEC2D IGSF3 GPR45 TMEM87A SCARF2 SHISA4 SMO HLA-DMB LYRM7 OR5M8 SLC16A8 LGR4 FAM174B M6PR OR13D1 BTN3A1 OR2L13 RAET1L OR52R1 GJB6 SLCO3A1 ATP13A5 GPBAR1 SEZ6L2 IL2RA ATP1A2 TMPRSS15 DPP10 LPAR2 TNFRSF10D F2RL2 PCDH20 PANX1 MEP1A NOTCH2 GYPA VSIG1 LRRC25 OR8H2 PCDHB15 SPAM1 SLC38A11 GPR82 GPR176 GPR179 NEK10 NRG4 DENND1B TAS2R7 SLC22A15 GLDN SLC22A2 ATP13A1 SLC33A1 BTLA LPAR1 KEL ABCA9 PCDH7 SDC2 SLC16A1 EPHB6 OTOP2 IL6R GABRQ GABRB1 CTLA4 HTR1B KCNJ3 IGSF9B CCR9 VTCN1 DPP6 CASD1 CACNG3 GPR26 HJV CELSR1 AMIGO2 CD244 AQP9 ABCC3 MFSD6 CHRNA4 SLC17A6 IL17RD NMBR CNTN5 SLCO2B1 CDHR3 SLC23A2 OR51A4 CDH20 TSPAN7 NRCAM ABCB5 OR5T3 ULBP2 SLAMF6 CLEC1B RELT TNFRSF21 F2RL3 CLDN6 GPR88 GPR155 ZP2 GNAI2 OR1D5 SPTB PTGIR GRM6 ARMH4 TSPAN31 SELP VNN1 SEC62 CRIPTO OR5L1 PCDH9 SLC10A2 CHRNA7 SCN4B CLDN1 ITGAX ATRNL1 GFRA4 PIK3IP1 ITGB8 TNFSF4 ENPP5 AVPR2 GRIN3A DSG2 CACNA1C MBP NIPSNAP3B MEGF8 ITGA10 MXRA8 SLC6A4 IL7R FLRT2 CPD SLC6A3 MOSMO SLC22A13 CX3CR1 HEATR1 IL18RAP SEMA4A TMEM9B OR8J1 CEACAM1 RBM6 EPGN BTN3A2 TBXA2R FCRL4 TMEM87B CD180 OR1S2 GLIPR1 SLCO4C1 WDFY4 TMEM132E MSR1 HTR2A F2R CEACAM3 SCN3B TAAR9 FAT2 OTOA SLC24A2 TMEM37 FLT1 PKHD1 CLDN15 PLXDC1 CRB1 ADAM22 SPINT2 ZNRF4 SLC16A6 KLRG1 EMCN SLC38A9 ART1 KREMEN2 GGT7 CR1 UPK1B LASP1 AGPAT3 ISLR2 SLC34A1 LRRN4CL CD58 ADRA1D RELL1 FAIM2 ADAM15 KLRF1 TMEM217 SLC28A1 SLC24A5 REEP3 SEMA6D OR10H3 MAMDC4 DSG3 OR2L3 CDH26 OR7D4 TAS2R46 JAM3 SLC18A2 UPK2 NKAIN2 CACNG1 XCR1 CD22 DLL3 KAZN SPPL2C SLC7A5 IGSF11 TNFRSF8 GPR152 CLDN8 OR6M1 SLC2A5 SDK2 OR51A2 CDH12 GJB3 BOC IL4R GALR3 PTCHD1 OR10Q1 OR10AD1 LMAN2 APLP1 NTSR1 NOX4 GPR156 SCN8A OPRM1 UMOD LRFN3 UPK3A PI16 ATL3 GPR139 MFAP3L OR1A2 GABRB3 GIPR CMKLR1 RGSL1 TNFRSF1B P2RX3 ACE2 SLC4A7 MPL ATP2B2 NECTIN2 SLC5A11 GNRHR MMP25 SLC2A10 LAMP1 NPR3 MCAM NIPAL2 SLCO4A1 RPRML OR4A16 SLC51A LRRC19 LIFR TPBG OR8K1 CCDC127 OR51B6 TMEM63A SPEM1 CD1D VCAM1 GPR148 OR10V1 CEACAM7 OR7A5 OR13C3 P2RY4 SUCO DUOX2 KMT2A SLC6A7 TLR1 SLC1A7 IL12RB2 PLXND1 MEP1B TMEM62 GJD2 OR4C15 ZAN SLC2A14 SDC1 OR10H2 L1CAM CYSLTR2 SLC38A5 CLEC12B ACVRL1 TMX3 TM4SF4 ADIPOR2 TMEM154 KCNJ4 LHFPL4 OR51F2 ABCA1 OR1L3 CD63 NPY5R OR10H1 PTPRZ1 OR51T1 LRP10 ANTXR2 TRIL PROCR SLC66A1 GSG1L KCNA3 SLC5A7 GPR18 LTK CLSTN3 FAM91A1 SPACA1 UBAC2 OPN1LW OPCML CD300LF PRSS21 TSHZ2 ERVMER34-1 ERCC8 VLDLR SLC18A1 CACNA1G KCNK5 MMP14 LRRC3B RHO GPR68 OR4D9 OR2F2 FSHR PXN ARLN TENM1 TPRA1 FAM174A PTPRR NRXN3 SLC4A8 CCR7 ABCC2 LRIG1 SHISA7 OR4D1 CACNG7 DLK2 ERVFRD-1 LRRC4 OR5L2 OR10S1 BST2 OR5B12 HRH4 FOLR2 TRHR MOG UNC5B SIGLEC9 SCN9A GABRA5 SLC41A2 HCRTR2 OR2B6 LHFPL7 CD177 SLC10A4 CDH5 CD2 SLC1A3 GRAMD1B LY6G6C NCR3 MZT2B DNER CA12 NLGN4X FGFRL1 CHRNA2 OR52K2 KLHDC10 GJA4 NECTIN3 GPR22 IL10RA PTGER3 OR56A1 AMN PROM2 MUC13 TLR2 QSOX2 SORCS2 TGOLN2 CDH22 CDH18 OR4C11 EDA CDH23 OR13F1 PKD2L1 DCT ACHE HCAR2 TMEM161A CD79A NCAM1 CD320 OR52K1 ARHGAP32 TM7SF3 ACE DUOX1 CNTNAP2 TAS2R8 SLC6A1 CDH4 HLA-DRA HEPACAM2 LILRA1 HCRTR1 ATP1A4 CNTN2 PLP1 SLC52A2 IL20RB NAIF1 OR4S1 TACR2 OR2AK2 GPR25 OR1L4 OR52J3 SLC7A4 GPR34 ADCY5 GPR78 SLAMF8 DRD1 SELL DISP2 SSTR4 FZD7 PODXL GP2 TMEFF2 APLNR CDH7 HEG1 SLC12A8 GABRA6 SLC6A5 OR1E1 PTPRU MPZL3 LYPD3 PVR ZNF483 OR2B11 SLC45A4 SLC14A2 EPHA8 MIP GPR52 GML GPRC5C OR5T1 JAG1 SLC44A2 SLC7A2 GJA1 TMEM204 PKD2 SLC35E3 INSR TOM1L2 SPACA4 CDH6 PCSK5 ITGA8 SCN4A OR1F1 SLC44A5 FGFR3 GPR62 PRND CDH19 CXCR6 TMEM158 ICAM2 SLC12A5 OR6V1 CHRM5 OR6T1 OR10J5 PCDH10 CXCR5 NKAIN1 MMP17 AREG SLC9A1 PCDH17 ACVR1B NPY1R NTRK2 RNF207 AQP10 PSCA ZP1 LPAR4 SLC24A4 TMEM131L BMPR2 TNFSF15 FZD6 CNNM2 OR5I1 TMIGD2 CLEC12A BTNL3 ITGA7 SLC7A6 SLC12A6 EBP LCT DKK3 KREMEN1 SLC38A4 ABCA6 LPAR6 TMIGD1 SCARF1 NPBWR2 PHLDB2 HCAR1 GPR158 APP VIPR1 SLC10A3 SYPL1 SLC23A1 SCAP NCSTN SIGLECL1 NCKAP5 TNFSF18 PCDHB8 PLB1 NPC1 OR8B4 F3 GPR12 TTYH1 TGFBR2 SLC6A18 ERBB2 LIM2 ITM2B GJB4 LY9 BTC GRID1 KL CSNK1A1 CD8A OR4K14 GPR61 CHRNB4 SCN1A SZT2 ABCA13 OR2L8 MRGPRD MS4A15 HTR7 CD5 TMEM150A OR10A2 MYCN PCNX1 TSPAN13 LPL ASIC1 RET CX3CL1 FNDC5 PIGR OR2B2 MPZL2 GHR IGDCC3 TNFRSF11A NPSR1 RNF17 DCSTAMP SELPLG SLC22A23 ANO1 LHFPL5 CD101 TREM2 OR2Z1 CLEC7A TRPV6 SLC6A11 CD300LD OR2M7 S1PR4 OR52W1 TSPAN8 CELSR2 CCR1 GPC6 ABCA2 OR4A15 CD7 IFNGR1 PRUNE2 GRM2 RXFP4 SORBS2 SIGLEC5 LDLRAD3 HTR4 CD47 NPFFR1 CD36 SLC11A2 ADAM28 SLC4A5 CEACAM4 PCDHB16 DCHS2 OR52A5 TIGIT EQTN OR1B1 MTNR1B SLC26A1 FCAMR GPR31 OR1L8 SLC44A3 MRGPRX3 CLSTN2 SGCA LRFN4 MUC4 ACKR5 IL27RA SCN5A OR7C2 HAVCR1 AQP2 PGPEP1 OR4L1 PLA2R1 SLC32A1 OR51G1 IL5RA SLC22A1 STEAP4 TMC7 IFNLR1 NMUR2 PANX2 EPHA10 RAMP3 ROBO3 TPO PCDHB1 GPR87 BDKRB1 ADAM23 SLC19A3 SLC51B OR10W1 GPR83 ARID5A MR1 OR5K2 TMEM106B ADAM29 CD1E OR1D2 OR6N1 NFAM1 DIDO1 SLC22A25 SLC14A1 OR5A1 FPR1 P2RY13 PTPRC TMEM8B CTNS GPR84 CD200 EVI2B SLC22A3 OR5V1 OR10H4 TLR10 OR51D1 OR7G2 CDHR2 GABRG2 OR2L2 SLC26A9 PCID2 SLC22A7 SLC7A10 NUDT22 RAMP2 SLC61A1 ITGAV BRK1 RNF128 NRG1 INF2 ADAMTS6 PTPRD CEP128 TLR8 SLC16A12 SLC2A7 P2RY6 SHISA6 ERBB4 ATP1A1 SLITRK3 NEGR1 FBXO25 C11orf24 GABRG1 TYRP1 PDGFRB S1PR5 PCDH8 GINM1 SEMA7A CADM4 FAAP20 DAG1 OR10A4 SERINC2 EPHB4 OR6X1 TNFSF11 SCN2B IL6ST LRRC37A3 SEMA4C SLC28A2 ABCA3 SLC1A5 ZDHHC20 EPHA5 EDNRB LRRN2 TSPAN2 EVA1C LRP5 CD55 TEK TAS2R14 OR8U3 FAP NRXN2 SLC9A6 LRRC15 SLC24A3 XKR3 ITGA6 SLC5A12 OR3A3 IL36R IL17RB GRM5 GPR20 EMP1 SLC41A1 ATP11B CHRNA9 MET ITGA2B CDHR4 ADAM19 ITGA11 EVI2A NBEAL1 SGCZ ROR2 CD160 GABRR2 FFAR3 IFNAR1 ATP6V1C2 BEST2 SCN10A PTGER4 ASTN1 LAIR1 CHODL SUSD3 PTPRK CRB3 SLC5A5 GFRAL CDH2 KCNMB2 OR6Q1 SLCO2A1 NTM SLC6A9 CD109 OR4D2 CYP2R1 SELE C11orf87 P2RX7 RAPGEF1 GRIK2 PODXL2 NPR2 SEMA4D ATP4B KIF24 OMG TRMT9B SLC6A20 CD33 CD69 CNR1 ABCA5 HRH2 SUCNR1 SLC1A6 ART4 DLK1 KCNMB4 CHRND SGCB PKHD1L1 ACKR4 CHL1 LINGO4 GPR119 GRIK4 PRNP CXCR4 SLC37A3 TM9SF2 LRFN5 SLITRK6 SVOPL TTYH2 OR8D1 RTN4RL1 ADRA1B CD80 GPR37 GP1BA ITM2C SLC29A1 GABRG3 GPR132 OR4N4 NRN1 ROBO1 SLC5A3 CRIM1 OR2V2 ABCC9 RHBDF2 GLRB SECTM1 MFSD6L OR11H4 CD34 CD276 FZD4 CLDN9 IL1R1 IGSF1 CD24 ADCYAP1R1 LRP2 OR52D1 TMPRSS11D ALPP ASIC4 FAM13A TIMD4 CCDC57
Column: peerj-08-9394-s003.xlsx-Sheet1-Gene_Symbol
Caption: The raw data are available in Data S1–**S3**  Raw data from surfaceome analysis of ASPS-1  Click here for additional data file

Paper: PMC7307565
